Paper: PMC11827087
Source: Rummagene, which extracts columns of genes from supplementary tables. Genes are given as human symbols even where the study used another organism, and not in the table's order.

Column: main.nxml-Table_1-Gene_Symbol
Genes (12): BCL2 SULT1E1 GAA ACHE BCHE PTGS2 PPARG NOTCH1 TYR G6PC1 PTGS1 VEGFA
